Paper: PMC12474695
Gene lists read by software from the paper's tables and supplementary files (Rummagene). Names were converted to human gene symbols, whatever the organism studied; row order is not kept.

Column: 40292_2025_Article_725.nxml-Table_1-Gene
Genes (5): REN, AGT, CYP11B2, AGTR1, ACE
